Paper: PMC10239147
Source: Rummagene, which extracts columns of genes from supplementary tables. Genes are given as human symbols even where the study used another organism, and not in the table's order.

Column: 13062_2023_386_MOESM1_ESM.xlsx-L03vsNL_deg_all-gene_name
Caption: To investigate the mechanism of LINC0**1**  Additional file 1: Table S1. The DEGs between NC and LINC01003 smart silencer siRNA
Genes (727): ZNF93, LRRN4CL, ITGB6, CLCN2, EPHA4, RSPH10B, TCIM, TXNDC16, MYBPC3, TRMT1L, TESMIN, ZNF319, FGF18, PRKAA2, HEG1, WDR74, NUAK2, ZNF664, GOLGA8B, TRAF1, AOC3, RNF144B, ATF7IP, VAMP2, CYTH4, NUDCD3, GBF1, CPM, PCDH19, SLC7A5, STOML1, SAMHD1, NEURL3, DIPK2A, NPIPA8, STC1, UAP1, ITPR3, B3GALT4, PADI1, SATB2, MYLK3, TENT5C, JAM2, HES6, TNFRSF9, DDIT4, C12orf57, ADAM32, WRNIP1, WDFY2, HELB, LAMB3, ZNFX1, GPR25, DOCK1, STMN1, NOCT, GBP2, STRN4, PSMB8, AP4E1, FERMT1, NKD1, KMT2C, NHLRC3, SLC22A1, TSPYL2, IGF2R, TCF3, NNT, TGM4, VTCN1, HSPB9, EID3, CDKL2, SEMA3G, SHFL, SKIDA1, PARP10, ASL, HLA-F, LILRA6, LMOD3, IFI6, RBAK, PISD, SPON1, ATG2A, SPON2, KANK1, CFAP69, BAHCC1, PSMB9, KIF3B, FAAP100, GATA2, TGM2, SLC7A8, GOLGA4, CIART, MARCKSL1, CPA5, COTL1, CLDN6, CD63, EHD1, TRNP1, NUP210L, VCL, LBH, DLX3, RND1, HIPK2, TTLL7, CXCL11, ANKRD11, BCL2L13, NXF1, AP3B2, GPR180, LCT, SERTAD1, ZNF138, FAM20B, MTSS2, THEMIS2, H1-10, TMEM62, HOMER1, PGRMC1, ZNF721, IER3, MMP14, RMI2, PCSK5, DOCK2, ACRBP, NTRK3, GDF15, CACNA1B, HEXB, HELZ2, ANKRD33B, LPCAT1, HLA-A, AXL, MT-ND2, DNHD1, SERINC5, C6orf15, TNFSF10, RASGRP3, EAF2, PNP, SPTB, LAMB4, VXN, KLRF1, CAV1, FYTTD1, SF3B4, SLC22A14, RCC1, ETAA1, OLFML3, RTP4, PHLDB2, CCNYL1, CHCHD7, CSF1, FBXW10, SLC15A3, PRDX6, SIRT1, PRR14, LILRB3, ZNF12, DBR1, TTC39A, GCLC, SOX2, HIGD2B, HABP4, LARP1, SOX13, LY6E, COL17A1, ZNF92, CENPF, MEST, APOL6, BATF2, ZNF703, ZDHHC11, ACTMAP, SYNM, FSCN1, FAM53C, NSMF, EPHB2, PCF11, IFI27, MAST4, H4C5, PIK3R1, A4GALT, EHD2, ERAP2, TMEM198, FAM167A, CCNO, NOLC1, GCH1, CHD5, PIK3R3, TMEM132A, LAT2, AVIL, GBP1, ANKRD40CL, RCSD1, SLC7A7, GRIK3, S1PR1, CRACD, ELK3, TRIM69, GPC6, LARGE1, UBE2L6, ELMO3, ROBO4, GALNT11, POLR2A, TPM4, SCUBE2, CALM2, ZNF616, TGFBI, NFKB2, FCGR1A, DCTN4, ZNF875, CMTR1, MYLIP, MAK, CBARP, TOR1AIP1, CEBPA, MAP2K3, RIT1, CD274, RNF19B, PIM3, GLE1, NOP56, THRAP3, PCDH10, SLC9A1, PHLDA2, ATG12, UNC13D, LMCD1, BPTF, TNFAIP2, POU3F1, FAM43A, SPDYA, TEX14, PCNX3, MRPL3, AFG2B, GMPR, NRARP, BMAL2, BIRC3, SAT2, GARIN1A, SHISA5, PDE7A, CDC42EP3, HSD11B1L, ABTB2, RELB, NDRG1, ASGR1, HES4, SLC16A10, KIF17, EPHB3, TRIB3, NPC1, AIM2, C1orf56, NCF1, COXFA4L2, OR5AU1, MX1, LNP1, NR4A3, PPP1R13B, DTX4, APOBR, SP110, LFNG, MBNL2, PARP3, TMEM45A, TRIM25, SLC9A6, SOD2, BTG2, CSRNP2, ANXA4, GP5, PRDM1, G3BP2, EP400, SPOCK2, SLIT2, OAS3, CBX4, BEST1, PARP14, GTF2I, ZNF431, C11orf96, DTX3L, HBEGF, SPP1, ZNF84, H2BC9, PTPRB, SP6, CAPN5, NLRC5, PNPT1, SLC5A11, GRB10, OASL, PLEC, LONP1, PPIF, MLPH, FAM3C, KLB, ATCAY, CXCL10, TCEAL9, PLK3, APOLD1, H2BC21, ARHGAP21, VASN, LGALS3BP, ABCD1, QNG1, H2BC5, MDGA1, RGS2, SCOC, PPAT, CUL7, FAT3, USP18, NUDT4, IL4I1, TXNIP, REC8, TTN, PMAIP1, PNISR, IFIH1, GFPT2, DNAJA1, ZDHHC18, RIGI, MGP, DHX58, SLC22A5, RAP1A, ZNF117, MOV10, ROBO1, ITIH1, ITPR1, CERS3, VGLL4, TOGARAM2, PGF, FOXQ1, MLKL, NHERF1, HFE, PIK3AP1, PGPEP1L, PCSK1, SLCO4A1, CILP2, ZNF37A, UBE3A, TPRN, FAM222A, F2, MMRN2, SPAAR, AQP5, CYLD, PLEKHA7, SYT16, CDKN1C, BCL2L11, RHOV, PLEKHA4, ID3, NFKBIE, BRCA2, BRPF3, SLC16A6, DCBLD2, IFITM10, ZCCHC12, ABHD5, PML, KCNB1, SACK1E, SP140L, PRKD2, STARD5, LUC7L3, TULP2, HMOX1, VWCE, AGTRAP, NOTCH3, MICALL2, MEPCE, AMZ1, NT5E, AHNAK2, KIF13B, CCDC17, DLX2, RSPH10B2, CARMIL2, SCD, ACO2, MYL11, BNIP3, TULP4, HLA-B, SLC35F6, FAM117A, IFFO2, HSPA1B, DDX50, MAFF, OAS1, ANXA13, POMGNT1, ISG20, KAZALD1, PRPF3, RAPSN, CYSRT1, SELPLG, PSMB10, H2BC26, PHF12, SENP2, PNPLA2, BCL3, PSTPIP1, HIVEP2, SYNJ2, ALDH1A3, HOXB2, H1-0, SLC1A5, GADD45A, GATM, TSC22D3, LIMK2, GATA6, ACLY, CDK14, POLR1F, PLAGL1, BTF3L4, WDR47, KDR, DUSP5, PLK2, ZNF547, SOCS2, INHBA, UBE2D1, MB21D2, BRD9, NATD1, ZNF432, LRATD1, CAPZA1, CITED2, APOE, ODAD2, TRIB2, MYL5, MESD, CBLB, CHST8, NAMPT, SMOX, HLA-E, ZBTB5, NOD2, OAS2, TRANK1, WARS1, CA13, CXCL8, PNLDC1, MT-CYB, CLDN11, EXOSC6, SHMT2, VASH2, SLC16A9, H2AC6, ERAP1, HAP1, ADAMTS4, FRMPD4, LAMC2, PLAC1, PGBD5, CD34, MYADML2, ELAVL1, IL32, STAMBPL1, CMPK2, EHBP1L1, ENO3, BLZF1, BTG1, NPIPA2, EPB41L5, SOCS1, TMEM87B, PLVAP, FAM169A, HS6ST1, ACP7, SLITRK6, GBP5, IQCN, G6PC3, PHF3, POR, CMTM6, SCN7A, JUNB, SHISA2, IFITM1, SEMA4A, GANAB, TGIF2, SLC25A28, KLLN, BZW2, KLHL21, DUSP14, SOX3, GRAMD2A, GPR137, SRSF5, GPR75, METTL14, EPHX3, MT-ND1, LAP3, TEX10, PLEKHO2, AKIRIN1, FGFR3, PTPRZ1, PTPRJ, SHBG, HKDC1, SLC8A2, MAPK6, MX2, LRTM3, KCNQ4, HSPG2, THBS2, FILIP1L, MT-ND5, MARCKS, MSH4, ELAVL2, QRICH2, GRIK5, TUBA4A, PEAK3, RLF, ZDHHC16, ACTN2, CNNM4, CUL4B, MT-ND6, DEPP1, SAP130, RFPL4A, NGFR, ALPK3, XAF1, ZNF146, PSMB2, HERC6, CHST3, SPSB1, PCDH17, SSBP3, HLA-C, PARP12, DGAT1, TAP1, USP34, DIP2C, GCNA, ARC, KLHDC7B, ANKRD13C, DISP3, NUAK1, TM2D2, USP38, PKD1L3, MSX1, HERC5, TMEM200A, ANKRD34A, ARSJ, ATF3, NFE2L3, UNC5B, SAMD14, TNFAIP3, IRF1, LGMN, GRM2, ABCG8, PPP1R3B, JMJD1C, STAT1, MCCC2, SLC17A8, PPARA, ANAPC15, YBX3, EEIG1, ERO1B, NEK6, DDX60, MYH3, GPNMB, GRINA, PGAP6, ZNF267, HIVEP1, PRDX4, CPA4, DCAF4L1, AZIN1, EFCAB8, H1-6, BCL2L14, PLA2G4C, LAMA2, LSMEM1, LNX1, ASB2, RPL3L, TRIM21, BRD2, SYNPO2, ZBP1, LYPD1, PLXNA3, SRSF7, ZNF689, FIZ1, TGIF1, EGLN3, TAF4B, FAM20A, CA2, BICRA, SH3RF2, LHX1, TDRD7, KRT7, ARHGAP32, TNC, ARMC5, EMC7, PPM1K, CELSR1, ARID5A, PWWP2A, PRKCA, FOSB, DLL4, FHL3, ELL2, FERMT3, BHLHE40, CHST11, ADAMTS6, GATA3, MNMIP1, UAP1L1, PYGM, CHD2
